Source: Rummagene, which extracts columns of genes from supplementary tables. Genes are given as human symbols even where the study used another organism, and not in the table's order.

Genes (35): AIRE, ATAD3A, ATM, CARD11, CARD14, CASP10, CFTR, CXCR4, CYBB, DNAJC21, FAS, GATA2, ITGB2, JAGN1, LRBA, LYST, MEFV, MSH6, MSN, MVK, NCF2, NFKB2, NFKBIA, NLRP3, NRAS, PIK3CD, RAB27A, SERPING1, STXBP2, TGFBR2, TLR3, TNFAIP3, TOM1, TRNT1, WAS
Column: 41598_2025_3492_MOESM1_ESM.xlsx-cohort_description-Gene

Paper: PMC12122909
